Source: Rummagene, which extracts columns of genes from supplementary tables. Genes are given as human symbols even where the study used another organism, and not in the table's order.

Genes (10): ATP5PF, F10, F11, F12, F2, F3, F5, F7, F8, F9
Column: biomimetics-10-00589.nxml-Table_A9-No; biomimetics-10-00589.nxml-Table_A10-No

Genes (7): F10, F11, F12, F3, F5, F7, F8
Column: biomimetics-10-00589.nxml-Table_4-Type

Paper: PMC12467795
